Paper: PMC9353191
Source: Rummagene, which extracts columns of genes from supplementary tables. Genes are given as human symbols even where the study used another organism, and not in the table's order.

Column: fendo-13-950030.nxml--Gene_Disease
Caption: osteoporosis but also atherosclerosis with different inference scores and reference counts in CTD ( **Table 2**)  The hub genes associated with atherosclerosis and osteoporosis in CTDInference ScoreCOL1A1RAC2THBS1MAFCTSDIBSP
Genes (6): COL1A1, CTSD, IBSP, MAF, RAC2, THBS1

Column: Table_1.docx-0-APOE
Caption: The list of 202 common gene targets of osteoporosis and atherosclerosis was showed in **Supplementary Table 1**  Click here for additional data file
Genes (22): APOA1, APOB, APOC3, CCL2, CETP, COMP, CRP, CYP27A1, EPOR, GOT2, HNF1A, LYVE1, MMP13, MPO, NT5E, PON1, PPP1R15A, RETN, SERPINE1, SOX9, TBX21, VWF

Column: Table_1.docx-0-EFNB2
Caption: The list of 202 common gene targets of osteoporosis and atherosclerosis was showed in **Supplementary Table 1**  Click here for additional data file
Genes (22): ABCG2, ACVR2A, AEBP1, CCNB1, CD38, CDK4, CTSC, CTSD, CYP24A1, ENO1, ENPP2, F9, GZMB, HDAC7, HOXC6, INHBA, NR1D1, RAC2, SLC6A4, SULT1E1, TTPA, USF2

Column: Table_1.docx-0-RORA
Caption: The list of 202 common gene targets of osteoporosis and atherosclerosis was showed in **Supplementary Table 1**  Click here for additional data file
Genes (22): AMH, CD79A, CFTR, CHGA, CYP27B1, FST, GHSR, IBSP, IFNG, ITGAV, LMNB1, NOTCH2, RARA, SLC11A1, SLC40A1, SMPD3, TCN2, TG, TNFRSF10A, TRAF2, TWIST1, XBP1

Column: Table_1.docx-0-GDF15
Caption: The list of 202 common gene targets of osteoporosis and atherosclerosis was showed in **Supplementary Table 1**  Click here for additional data file
Genes (22): ALDH2, ALOX12, C3, CD68, CSF3, CSK, CX3CL1, CYP2C9, DUSP1, EIF2S1, GCK, GSR, IL1RN, IL4, LGALS3, NFKBIA, RGS2, SIRT1, SLC10A2, TLR2, TTR, VTN

Column: Table_1.docx-0-KITLG
Caption: The list of 202 common gene targets of osteoporosis and atherosclerosis was showed in **Supplementary Table 1**  Click here for additional data file
Genes (21): CEACAM1, CEACAM5, CTSG, DLX5, FGF4, FOXA1, GDF11, HDAC5, IL5, IRF1, KLRK1, MAPK12, MYH9, NGFR, NR3C1, PDGFRA, POU5F1, RALA, SKP1, SMPD2, TNFRSF13B

Column: Table_1.docx-0-MMP8
Caption: The list of 202 common gene targets of osteoporosis and atherosclerosis was showed in **Supplementary Table 1**  Click here for additional data file
Genes (21): CCND1, DCN, FGF23, GCLC, HGF, HMOX1, HSPB1, LRP6, MAPK1, MAPK14, MMP2, NFKB1, NR1H2, PTGIS, TGFBR3, THBS1, THPO, TIMP1, TNFRSF1A, TNFSF10, VCL

Column: Table_1.docx-0-GRN
Caption: The list of 202 common gene targets of osteoporosis and atherosclerosis was showed in **Supplementary Table 1**  Click here for additional data file
Genes (21): APEX1, BMP4, CD4, CMA1, COL1A1, DLL4, EPO, GAPDH, GGCX, IGFBP2, JAG1, KCNQ1, M6PR, MDM2, MEFV, MMP7, MTNR1B, OSM, SLC10A1, SPARC, TERF2

Column: Table_1.docx-0-PON2
Caption: The list of 202 common gene targets of osteoporosis and atherosclerosis was showed in **Supplementary Table 1**  Click here for additional data file
Genes (21): ABCC6, CDKN1B, ERCC1, FABP4, GNA11, IGFBP5, LOX, LRP1, MGP, MSX2, NAMPT, NOD1, PKD2, PLAT, PPP3R1, PRTN3, SERPINF1, TGFB1, TGFB3, TNNT2, XYLT1

Column: Table_1.docx-0-PLEK
Caption: The list of 202 common gene targets of osteoporosis and atherosclerosis was showed in **Supplementary Table 1**  Click here for additional data file
Genes (21): APC, CHI3L1, IAPP, IL2, KDM6B, KEAP1, LIF, MAPK13, MIF, MSTN, MYOD1, OXT, PEPD, PNPLA3, RBX1, SELL, SIRT2, SORT1, STUB1, SULT2A1, TPH1
